Source: Rummagene, which extracts columns of genes from supplementary tables. Genes are given as human symbols even where the study used another organism, and not in the table's order.

Genes (215): ACTB ADIRF AHSG ALYREF APOC1 ARPP19 ATOX1 ATP5F1E ATP5IF1 ATP5ME ATP5MJ ATP5MK ATP5PD ATP5PF ATP6V1F B2M BANF1 BLOC1S2 BRK1 BTF3 CALM1 CFL1 CHGA CHGB CIRBP CISD1 CLU CMC1 CMC2 CMC4 COA4 COTL1 COX17 COX5A COX5B COX6A1 COX6B1 COX6C COX7A2 COX7B COX7C COXFA4L3 CRIP1 CST3 CSTB CTBS DAP DBI DDX3X DNAJC5 DYNLL1 DYNLL2 EEF1A1 EIF1 EIF4H ENSA EPCAM ERH FABP5 FAU FKBP1A FKBP2 GAA GC GCG GLB1 GRN GSN H2AC18 H2AC20 H2AC6 H2AJ H2AZ1 H2BC12 H2BC18 H2BC21 H2BC4 H2BC5 H4C1 HINT1 HMGA1 HMGB1 HMGN2 HNRNPA1 HNRNPA2B1 HNRNPU HP HSPE1 IAPP INS KGD4 KRT18 KRT8 LSM3 LSM6 MAN1A1 MANF MAP4 MECP2 MICOS10 MIF MRPL33 MT1E MT1X MT2A MYCBP MYDGF MYL12B MYL6 NBDY NDUFA2 NDUFB3 NDUFC1 NDUFS6 NDUFV3 NEDD8 NOP10 NPM1 NPY NUCB1 NUCKS1 PCP4 PCSK1 PCSK1N PCSK2 PEBP1 PFDN1 PFDN6 PFKFB2 PHF5A POLR2K PPIA PPY PTMA PTMS RBP1 REG1A REG1B RNASET2 RPL10 RPL11 RPL17 RPL22 RPL23 RPL30 RPL31 RPL32 RPL34 RPL35 RPL35A RPL37A RPL38 RPL7 RPL7A RPS11 RPS13 RPS14 RPS21 RPS23 RPS25 RPS26 RPS27 RPS27A RPS28 RPS29 RPS5 RPS7 S100A10 S100A11 S100A4 S100A6 S100B SARNP SCG2 SCG3 SCG5 SCP2 SERBP1 SERPINA1 SERPINA3 SERPINB1 SH3BGRL SKP1 SLIRP SNRPD2 SNRPE SNRPF SNRPG SNU13 SOD1 SPINK1 SRP14 SRP9 SSBP1 SST STMP1 SUMO2 TBCA TFF3 TIMM10 TIMM9 TMA7 TMSB10 TMSB4X TPPP TSTD1 TTR UBC UFM1 UQCR10 UQCRB UQCRH UQCRQ VGF VIM
Column: PMIC-25--s001.xlsx-data-Gene

Paper: PMC12716117
